Gene lists read by software from the paper's tables and supplementary files (Rummagene). Names were converted to human gene symbols, whatever the organism studied; row order is not kept.

Genes (722): PPFIA2, DST, RBPJL, POLRMT, TWIST1, PCDHGB4, GIMAP7, ZNF415, PCDHB10, CDH2, RHOBTB2, PSD3, DHX38, XYLT2, WWC2, CFAP58, CHST12, ASPHD1, FASN, FLG, MTMR8, ERICH6B, ACTN4, ATG4A, MMAB, JUNB, PLAC9, DYSF, GNAZ, LRRC23, SPATA31F1, DNMT3A, MEMO1, MASTL, ANLN, SLC22A7, PCDHGA4, CPNE9, ATP2B1, PPP4R1, RALGAPB, TIPE3, PRKD1, KCNQ2, TMEM132D, PCDHGA8, ATAD2, GAD1, UBE3B, ABRA, DNAH9, ACO2, HDAC1, TRHDE, SPATA31A6, MCAT, ZBTB47, ENO4, CILP2, POTEC, ARHGAP28, ABCB1, AFG3L2, IL17RA, H4C13, NES, LRRTM1, SPCS1, ACKR2, COL8A2, BAIAP2L1, DNAJC25, MCM2, LRRC14, CDK8, NOP2, GIPC3, KYAT3, AHNAK2, CSF1R, CCDC92, NAV3, SSTR4, UGT2B4, VSX2, SPON1, CAND1, PCDHGA9, TRRAP, DHX36, HUS1B, PHF23, RHBDL1, FBXL5, MYH6, SLC5A11, ISL1, INPP5J, SMG1, MGST2, INMT, TMEM196, BIK, CHD4, MICU3, OR56A4, WDR64, IRGQ, VIT, ARID2, RALGPS1, ATXN1, WDR81, PTGS1, CYP8B1, RPS6KA6, ACTN2, TYMP, ANGPTL2, INTS8, SPINK2, TP53, CLVS1, RSPH14, COL9A3, CACNA1D, SYN3, TECPR1, NCOA3, ITGB5, HMCN2, ZBTB9, SLC12A4, ST13, PCDHGB1, POLR2B, PSG4, DNAH10, ARID1A, MUC4, TTN, ADNP, CIC, RIOK1, SPNS1, TIMP3, TGFBRAP1, PRAMEF15, PFDN6, SSC5D, H1-5, CD177, PLEKHG6, KLHL10, TMEM140, POLD2, KRTAP16-1, RNF150, EMSY, DNAH11, PCDHGA7, TBX1, MYT1, HCRTR1, CASQ1, LKAAEAR1, PCDHGB3, INO80E, MARCKSL1, TMEM179, PSMG2, ESPNL, HAX1, MYO5C, STRA8, STAG1, VRTN, PXDN, MYO10, PLA2G4B, EML2, COL4A1, APLF, ARFGEF3, REPIN1, OXCT2, TMC2, LATS2, ZNF551, BHLHA15, RAPH1, PCDH8, MAP2K3, GLA, COL8A1, MYH7, PEF1, H3C11, CD38, HOOK2, INA, MPDZ, JMJD7-PLA2G4B, ITLN1, PRKACA, AARS1, LSP1, PLXNC1, RAB11FIP3, DNAJB7, ROBO3, SHC3, ABCA2, P3H2, PLOD3, KCNJ9, CEP76, SEZ6L2, KCNB1, ITIH5, KRABD1, DYDC2, FZD8, SESN1, OPRL1, CFAP47, ZNF136, PCDHGA6, HOXD1, TVP23A, PCDHGB6, AP5Z1, PRR19, SFI1, SCO2, LCAT, ZNF180, TPP2, SDR16C5, LGALS14, RGS19, GATA5, MMRN1, BIVM-ERCC5, NHERF1, ZCWPW1, RBMXL1, PRKDC, RALGAPA1, PITPNM3, KRTAP9-6, CXCL3, NCAPH2, VSTM2A, TMEM200A, RBBP8NL, SLC39A7, MCUR1, ZNF576, GABARAP, PDE4C, PAFAH1B3, ADGRA1, DBH, RAC3, LHX2, LDLRAP1, FHOD3, NRXN2, NUMA1, NEXN, ABCC10, PCDHGA10, TSPEAR, SPZ1, KPRP, PCDHA1, MID1IP1, RBMX, FHAD1, ITSN1, CENPS-CORT, NETO1, TAT, ZNF805, ROBO2, KLK10, ZSWIM4, DNHD1, UBA52, OR52W1, AKAP6, RUNDC3B, METTL25B, RBM38, CELSR2, FRMD4B, MALRD1, RGR, PRCC, DMBT1, CBARP, CES5A, CHN1, FAM193A, PCDHGB2, ZFHX4, MLIP, TENM2, SYNGAP1, DYRK1B, BBS7, TTK, PIMREG, SGIP1, STK32B, LPAR4, CRIP3, C17orf107, IRF2BPL, PKDREJ, SPTBN5, LIG1, LRRC45, PCED1A, ARFGEF1, BNC2, ABHD4, IMPA2, OSER1, SOST, HDGFL1, P4HA2, DLG3, OPN3, PCDHGA3, OR5V1, HELZ2, CDH6, SHANK1, PROSER3, DZANK1, TRPC3, RPL36A-HNRNPH2, VAV1, ADAMTS8, CD19, DVL2, CORT, SLITRK4, NODAL, KXD1, ADAMTSL4, CDH17, COL28A1, ADAMTS5, GAL3ST3, STAT6, OGDH, INTS2, CRACDL, GRM5, WASL, TBX3, CEP85, PCNT, DNAJC25-GNG10, BBOX1, GSX2, SLC5A12, MYO5B, PFKM, LILRB3, CLDN24, UTP18, TMEM170A, ALOX15, ABR, SASH1, DLX6, CAPZA3, S1PR5, GAS6, ZNF597, TRAPPC13, C14orf180, SUPT5H, AGAP1, RGL2, CFAP20, CYP1A2, NAGA, COL4A6, VCF1, NUMBL, RORB, SHISA2, ZNF536, HAS1, CCAR2, MATN4, ANAPC5, AVEN, OBSCN, GRIK2, ZNF770, EHD4, SYNJ2BP, ARL10, SULF1, DNM1L, IRX3, SOCS6, KIF26A, ZNF154, DHRSX, CNTN5, ESR2, TERF1, GLT8D1, KRTAP10-11, WDR27, IL25, AGXT, KRTAP12-3, DENND1C, LZTS3, BLVRB, LCN8, ROBO4, ATAD3C, ISG20L2, HCFC1, STX18, DIDO1, ATP2C2, ZNF775, TMEM161A, CCNA2, NOTO, SKIDA1, SETD5, DAAM2, FANCI, POLR3H, ZNF382, ZNF616, MIOS, TNC, EXOC6, ZNF746, TTC3, PORCN, SYNE2, PLXNA1, ALPK2, MIDEAS, HCFC2, RPL14, TSHZ2, ZSCAN20, EXOC2, FGD3, XPNPEP1, LCN15, FTO, ADGB, NELL2, MTTP, GLYR1, HUS1, ZNF831, NEK4, RIN2, POLG, GDF10, UNCX, MLLT3, CACNA1E, ZNF836, OR8H2, MYH2, ALDH3A1, PCDHGA5, TRIM9, ZIK1, LAT, PAPPA, BRPF1, PDCD6IP, RAD50, AGK, CYREN, EBP, TMEM121B, RB1, ZNF7, OR11A1, SLC33A2, DOC2A, CNTNAP5, FMN2, NUP98, AEBP1, STAB1, BRIP1, PLCZ1, CHRM5, CTNNA2, CNGA2, PCDHGB7, NEURL1B, TESPA1, GJC1, LRP5, NAT9, CAGE1, RECQL4, DCLK1, CHRNE, NOL4, FBXO31, SSH1, SPEF1, CHDH, MTNAP1, DPY30, ADAM33, RGPD8, NFATC4, CLDN22, ADGRB2, NINL, GPHN, ZFAT, UBOX5, BIN3, TTYH3, CRLF1, KAT14, BMP8B, BARHL2, KIAA1191, DOCK2, SUSD5, WNK2, PPP1R13L, MTMR9, ZNF211, CFAP74, XIRP2, PCDHGA1, CPT1C, KCTD13, TULP2, DCAF12L2, SHTN1, GPR20, NRXN3, COMMD2, RTN4IP1, MYH1, MEPCE, HTR1B, IVL, UBAP2L, KLHL15, CAPN12, ZNF534, GEMIN2, BRAF, SPECC1L, LHFPL6, PRAMEF10, ELAPOR2, ITGB8, SHANK3, PCDH11X, DCXR, TRIM15, RPGRIP1L, AMER1, RGS12, PPARG, XPNPEP3, ABI2, TUBB6, UNC50, PRDX2, WEE2, PCDHB9, CLDN10, TRPV5, PCDHB11, FOXN2, TMPO, SLPI, PHC3, BRD2, NDST2, ATP13A1, RPL36A, RXRA, PPP1R12A, C1orf198, ATAD2B, GBP1, CCNE2, SGCZ, ZFYVE26, PNPLA6, DENND1B, APC, ANKRD60, RHOT2, PCDHA2, HEATR5A, KCNMA1, FUT7, PCDHGB5, TONSL, SYT3, NBEA, MSC, YARS2, MAML3, MAB21L1, LMTK2, CEACAM20, ERCC5, KCNA1, RALGAPA2, CENPB, NPTN, CALHM6, ZNG1A, ZNF658, LRP1B, ACSS3, PRNP, NEB, DKK4, LPAR6, ZFHX3, SYNE1, DNAJB5, ASS1, ANKRD24, PABPC5, N4BP2L2, ENPEP, BCAM, PCDHA3, DDX17, EPHB2, DENND11, NAA30, PKHD1, ARHGEF5, PKD1L1, TMEM132C, CMTM5, FLT3, POLR3B, RUNX1T1, FAM181B, PROX1, ATP1B2, TRIM10, KIF7, GNA11, POLB, WDR77, CAPRIN2, TRIO, GPR88, NUCB1, EPHB6, GOLGA6B, MAPK4, KIF6, UBE2V2, PWWP2B, ITGAM, SEPTIN4, UBE2Q1, PISD, B4GALNT3, FCN1, NLRP5, MYO7A, CEP250, ANKRD12, MID2, EXOSC9, COMMD5, POLR1G, HSD17B8, KRAS, NUBP1, CCDC183, CCDC74B, CORIN, PCDHGA2, RPS9, ZFHX2, WNT9A, COA5, SCAPER, DLK2, MYO19, TNRC6B, ZSWIM8, UNC119B, LALBA, ASTN1, SYNJ2BP-COX16, RABL6, MINK1, RING1, PRTG, ZNRF4
Column: Table_2.xlsx-Suppl_Table_2-Gene_Name
Caption: lines were cultured in tissue-specific medium rather than the generic medium described above ( **Supplementary Table 1**)  Click here for additional data file

Paper: PMC7991829
